Gene lists read by software from the paper's tables and supplementary files (Rummagene). Names were converted to human gene symbols, whatever the organism studied; row order is not kept.

Genes (7): F3 RGMA CNN3 PBXIP1 RSPH1 FOLR1 PDLIM4
Column: supp_gr.231357.117_Supplemental_Table_S12.xlsx-Table_S6_txt-Supplemental_Table_S12_Primers_used_in_RT-qPCR; supp_gr.231357.117_Supplemental_Table_S13.xlsx-工作表1-Unnamed_1
Caption: Supplemental Material

Genes (804): PLAUR PTPN4 FSCN1 HSBP1 BATF2 POLR1D SLC6A11 DAAM1 FAM194C MMS22L ARHGAP31 FBLN2 CACNA2D3 GOLGA7 ARHGAP18 VAMP4 CYP4F3 TAGLN TENT5C RNF182 LMO1 SAXO4 TSHZ2 UMODL1 PTGIS KIRREL1 NDUFB9 KIAA1549 PCDH15 DHFR NT5C1A SPP1 PDYN LINGO1 RALGDS ATP1A2 PLCG2 PARS2 MAPRE3 ADAMTS7 SLC7A11 SSX2IP HTR1E LAS1L PKIG CNTN6 TSPAN12 ANLN KIF26B DTYMK DRC1 TSEN15 KIT CACNA1A NME5 MTERF2 ERAP2 CNDP2 TMEM74B FBLN5 ZNF507 DCAF17 HTR2A HTR6 ACOX2 FSHR AGAP1 SPOCK1 TUBGCP6 CACUL1 HTR3B CCKBR SNAI1 CDS1 TBC1D1 SHISAL2A PTK7 CFAP221 RAP1GAP SLC24A4 DPP6 MCF2L2 EGFR CACNB2 KCNA1 TEK SPATA4 CRTC1 CHST3 AKNA VANGL2 NIBAN2 LCA5L PIP4K2A DLGAP1 NKRF DAPK2 MVB12B DPP8 ABCC4 CA7 BTBD10 LRRC9 VDAC2 TIMM13 EVC VTI1A AGTR1 LRP2 ZMIZ2 SLC2A6 KCNA6 LCP2 BEST1 NRGN LZTS1 PKNOX1 HS3ST5 RASGRP4 CREB3L1 CERS6 DOCK6 NTN4 ALPL AGPAT5 HSPA12B WWC1 WASF3 PLCD1 VAMP3 SLC46A2 KCNT1 TCAF1 EEIG2 TTC39C SERPINH1 ITGA8 PTPN5 CFAP126 VSIR UGT8 SERGEF ITGB3BP SMYD2 FSTL1 CRTAC1 AKT1 MYLK NBEAL2 SPMAP2L SPSB4 SUPT4H1 MED27 NTNG1 EGFLAM BICC1 VAV2 PAAF1 SHROOM4 FNDC9 SYN3 CTSV FFAR4 HCLS1 MRAP2 NPHP1 RENBP CXCR4 TJP1 KBTBD12 IL12RB2 LRP1B ARL5A RPS4X COL12A1 SYNJ2BP SACS HABP4 DLL4 RNF181 SAMD4A DPCD CRISPLD2 RHCG SECISBP2L IFFO2 DUS3L SDSL ARID3B MPZL3 KANK4 SH3GL3 GATB ZNF697 ADGRG6 PTPRM CFAP97 MAP3K9 EFNA5 GNGT2 FAM43A ARHGAP26 DUS1L ABCC1 PPM1L MYOCD CCN4 PLCXD2 IER5 TGDS SEMA6A ACTG1 MRTFB F2RL1 FOXN4 CHL1 LIMS2 TUBA4B ITGA5 TEAD3 LONRF2 LUZP1 TMEM273 SYTL2 FAM135B GALNT18 KLHL35 PABPC1L NRCAM TEX53 RASSF9 PDE10A KNOP1 CNOT12 RASGEF1C MYOM3 DPYSL5 FAM133B PEX5L PPP1R17 HUS1 MCUB LRRC55 DCTN6 CFAP251 SIPA1L1 COLEC12 CSF3R SAMD14 APC KLF12 SAMD5 CPLX2 SULF1 B4GALT5 PRKCE MSX1 LMCD1 EPHA6 ZFYVE28 STRIP2 MARVELD1 TSSK6 CASS4 TLR5 SRGN PLIN3 SMOC2 BSPRY SHKBP1 TRIM44 KIAA0319 C5AR2 STAC CACNA2D2 CFAP54 GPR3 WFDC1 CDK1 INPP5A PRICKLE3 ST14 ADAMTS5 FRAS1 GPR19 TBX18 OTOF MAP2 PDGFC CACHD1 PPP2R5C KCNK13 NNMT GPD2 PUM3 PDS5B JAK1 RGMA RAB3C BORCS5 RGS8 TLL1 CHSY3 IRAG1 LRIG1 MERTK AP1S3 LAMC2 EPHX2 CSF1 PAX3 FBXO25 SLC39A8 SFR1 BCHE TMEM132D RNF141 MYO7A CAPN2 PI16 ARHGAP32 XPA NFATC2 DRC4 FOXO3 SLC17A9 TET1 VASH2 CRTC3 PTPN3 ZNF736 PRDX6 ATRAID HSD17B10 INPP4A PYGM DDIAS ARHGAP4 DDX47 NFE2 DLGAP4 TTC39B CRY2 PPFIA2 SPATA18 SCARA3 FLT1 HIVEP2 ARMC3 KIF6 NABP1 ATP8B1 DIPK1C WNT7A CBS CMKLR1 CYP2J2 PCSK7 PCLO DNHD1 TTC32 ACTG2 SNX32 TMEM170B CCDC97 GREB1L RPS6KA3 PPP1R21 MB21D2 TCF7 PASK RGR DRD1 KL EFHC1 EML6 SDK1 OAS2 USP13 SEMA4F SNED1 PRKCA CNTNAP5 EVA1C TF AOC2 COL10A1 PSORS1C1 PTN SCG3 CHSY1 RIT2 PRR16 MAN2B2 TMCC3 ALDH4A1 CLIP2 TCERG1L DLG3 CH25H OSBPL6 COL23A1 HACD4 DPH7 PDLIM3 GAP43 CAP2 GAS1 ARHGEF28 NFYA LRPPRC DOK5 PCARE FAM229B PCDH8 AGAP3 BHMT2 GNA14 CABCOCO1 SLC6A6 GAS2 MAP3K5 DDO AMOT PJA1 DOHH FBN1 THSD7B LOXL4 ECHDC3 ITGA11 PIP5K1B CLMP CCN2 TJAP1 INIP MTERF4 PDE1B NSDHL STK24 BLTP3B RGS7 GAS7 CCDC102B CHD9 NKD1 DSN1 HEYL RAI2 SLC12A8 APCDD1 HTRA1 FYCO1 DNAH6 TRAK1 C11orf65 ATP11A E2F3 NHSL3 CLSTN2 UBE2D4 RIPOR3 CTSO ASAP2 FAM167A MYO15B FBXL7 HELB ENPP2 EFR3A TENT5B SLC44A1 ATG4B GABRA6 REEP1 RFTN1 LXN S100A11 ATF4 NRG1 TP53I11 ADCY2 KLHL32 BEST3 LRRC75A CLIC4 DRP2 IL17RD ADSS1 HIVEP3 FAM151B LRRC58 GAL3ST1 TRAK2 FGF18 SLIT2 GLUL EXOC6B KDR LDB2 TPGS2 PTGFRN DZIP3 SLC27A2 ZFP69B SEMA6D CYP39A1 ADARB2 DPM2 MYOZ2 ATRNL1 SRRM5 TGFB2 EYA1 NAP1L1 ZNF79 TGFBI SH3GL2 CCDC180 PPP1R3C CLXN UST SLC66A2 C2CD2 APEX2 STK32B ST8SIA6 NKAIN1 CACNG3 FGD3 PDZRN4 TTC4 LAMB3 CYP27A1 MICAL1 UBALD1 DCLK1 DPH6 ROPN1L LGR6 C1QTNF6 ABLIM2 CAMK2N1 CORO1C UBE4A CX3CL1 GTF3C1 RAVER2 SPEG TREX2 DBH SERINC5 SLC22A15 ZNF385D EHF PKP1 SLC7A14 RYR2 ABCC3 ZNF532 TIGD4 WDR44 FAM209A COLGALT1 PRKG1 HEY2 IFI16 RBM14-RBM4 ZNRF3 ARAP2 SLC22A3 CHI3L1 ROPN1B GNA12 DERA ERMN PTGS1 REM2 TMEM108 FCGR2A EPB41L4A ZNF287 INHBE UGGT2 KIRREL2 DOCK9 HHAT MED12L LTBP1 LOXHD1 AMPH UPF3A EFCAB14 NWD2 HGFAC KCNQ3 KIAA2012 SRSF10 PRDX3 POLR3A ATG4C TNFRSF19 ABCC8 CCDC88C MET TJP2 GASK1A NDST3 PLPP7 DIPK2A CPEB2 NXPE3 MOG SLC38A11 OTUD4 OSBPL7 B4GALNT3 NCS1 ATG16L2 RWDD2A RRAGD NARS2 EMP1 GNB4 POU2AF3 CMTM4 GJA4 NRSN1 RXRA ERI3 NPM2 PCDH7 ANKRD24 SOS2 MRPS14 DEF6 PIK3R1 CIMIP2C REEP4 CHN1 FNBP1 AK7 RGS7BP DNAJC10 GEN1 FSTL5 SCOC APBA1 OCIAD2 CHRM3 DCP2 SDC3 ENGASE JHY SLFN5 GRAMD2A SYK LGI2 FRMD5 INSYN2A TSPAN11 CMYA5 SLC24A1 PIGC ENTREP2 MSN PRLR GALNT3 ADGRA3 HYKK PRKCB CD83 ATP8A1 KIF5B PSMG2 BRINP1 MATN2 VWCE EDN1 IRF1 CPNE2 CEP162 CIMIP6 NIPAL2 CASP1 USP46 RABIF PCYOX1L AP5M1 C11orf87 FBXO33 SNX30 ENSA CYTL1 PTPRO NUMBL LPCAT2 POFUT3 CCDC167 DGKE SLC35D1 RWDD1 SLC25A37 RREB1 RAPH1 GNRH2 ASB5 SRP9 FHAD1 PXDN IGFBP7 PNLDC1 STMN4 TNNT2 SYNPO2 HRH2 EDA2R RIN3 RSPO3 LRRN2 FUT9 LIPE AKAP11 LDB3 PDE8B EXOG SH2D4A GPR137B CREB5 FBXO41 EMID1 FYB2 MAFB ULBP3 TIGD1 LYN PANK3 SYDE1 RBM4B BCL11A SLC25A51 CACNA2D1 HIP1 SACK1F PTH2R MBP IQGAP2 LY86 SLC44A3 SEMA5B PLIN4 MAPRE2 NPY GADD45A CFAP65 LYST CHST8 STC2 ACAN TMEM52 PCTP COL4A1 SPOCK3 OTX2 GPNMB IDH3G TTC33 ANKRD2 SULT1A2 NKAPL CHM LRRC1 NCAPH LRP5 WEE1 NSUN6 ORAI2 DDX20 SLC38A3 STK33 SEMA3D DEPDC7 CDCP1 LIMS1 CNST KPNA2 SMAD6 MLKL PSMA2 ADGRD1 ETNK2 GNG4 LRRFIP1 NFRKB SUCLG2 EXPH5 CHRM1 PRMT2 SLC35D4 CFAP46 CTNND2 ADAMTS2 ZDHHC2 NETO2
Column: supp_gr.231357.117_Supplemental_Table_S11.xlsx-工作表1-Unnamed_1
Caption: Supplemental Material

Genes (805): CYP4F3 MYOM3 EPB41L4A DDX47 PRLR PPP1R21 LRIG1 WNT7A MCF2L2 SNAI1 ROPN1L RENBP STMN4 HSPA12B SLFN5 ORAI2 ABCC1 RAVER2 LZTS1 PLIN3 IL12RB2 NKD1 CCN2 TSSK6 TJAP1 NARS2 CPNE2 PRR16 KIF6 BHMT2 ABCC8 MATN2 COL10A1 SLC38A11 CACHD1 BCHE CCDC180 SPMAP2L LRPPRC RNF141 EVA1C LGR6 ABCC4 ITGA5 OTOF CRTC3 NCS1 EFR3A PKIG FAM209A CFAP54 SLIT2 CDS1 NFRKB KIRREL2 OSBPL7 ANKRD24 IFFO2 PDE8B ARHGAP26 PIK3R1 FRAS1 LRRC75A FBXO41 EML6 CASP1 MAP3K5 PLIN4 ZNF507 WWC1 DIPK2A NDST3 SUCLG2 DRC4 SHKBP1 UGGT2 POU2AF3 GEN1 NME5 HRH2 DPH7 XPA CACNA2D3 TTC39C CHSY3 LYST HTR3B CSF3R SYN3 ABCC3 KNOP1 SERINC5 HCLS1 TIGD4 GNGT2 SNED1 MTERF4 DNHD1 MRTFB UBE2D4 RNF182 AKNA PSMG2 DCAF17 GPD2 RPS6KA3 DCP2 NAP1L1 MYO15B DLGAP4 INPP4A IFI16 TJP2 PLCXD2 MAP3K9 HABP4 TBX18 E2F3 SFR1 PANK3 PPFIA2 ETNK2 ENPP2 TGDS DPCD REM2 PLCG2 GNG4 PASK LONRF2 ACAN VAV2 TREX2 SLC7A11 TET1 DOHH AKT1 CIMIP6 GPR19 BTBD10 KLHL32 HSBP1 MYOZ2 NXPE3 CH25H FAM133B CMKLR1 PDS5B CYP39A1 NKAPL SPOCK1 OSBPL6 RIT2 MRAP2 PCDH8 INPP5A SEMA6D SLC24A1 CAP2 CCDC102B CHL1 AK7 MAPRE3 KLHL35 TF ERI3 CYTL1 NWD2 RALGDS LMCD1 HGFAC ZNRF3 PRKG1 STK24 ADAMTS7 SUPT4H1 GPR137B DCTN6 DDX20 RABIF CACNA2D2 CCDC97 MAN2B2 CRISPLD2 RASGEF1C RGS8 RNF181 LGI2 KCNA1 TTC32 COLEC12 RWDD1 LAMC2 ZMIZ2 ARL5A PPP1R3C GNRH2 CTSO PRKCE FBXO33 PTPRM ALDH4A1 APCDD1 TMEM74B SERPINH1 STC2 DEPDC7 DSN1 SYNJ2BP DAAM1 CACNB2 NRGN WEE1 PAAF1 NIBAN2 PTN B4GALNT3 PTGFRN DLGAP1 FBLN5 MARVELD1 RAP1GAP EEIG2 APEX2 SYNPO2 GABRA6 CA7 DUS1L NTNG1 NCAPH FAM229B TTC33 THSD7B SSX2IP FAM194C HELB LRP5 RRAGD USP46 RBM14-RBM4 EVC AOC2 TUBGCP6 PCTP SDSL SEMA3D GLUL CRTC1 STAC NKRF TMEM170B LRP2 GADD45A PRDX3 LXN VASH2 OCIAD2 RYR2 TLL1 GTF3C1 NPHP1 DHFR CIMIP2C ARHGAP18 PXDN AP5M1 MYLK INHBE KIT CHRM1 GAP43 ASAP2 POLR1D COL12A1 TUBA4B PIP5K1B FSCN1 NSUN6 CLMP OTUD4 PPP2R5C DBH ADGRA3 STK32B SNX32 SLC25A37 PARS2 EPHX2 CREB3L1 C2CD2 C11orf65 FSHR SCG3 MLKL SLC7A14 CMYA5 DCLK1 ADAMTS2 DLL4 CFAP97 SLC44A3 KIAA0319 BEST1 TENT5C FSTL5 DRD1 JAK1 MSN FUT9 PRKCB IER5 UBE4A SNX30 SULF1 REEP4 HEY2 TCERG1L PEX5L HIP1 HTR2A SH2D4A LY86 LRP1B ZNF697 CHM TCF7 EGFR KCNT1 PYGM LYN BICC1 SLC22A3 PCLO SIPA1L1 ELFN2 RAB3C CFAP251 RGMA NNMT LIMS1 AP1S3 MRPS14 SPP1 ANKRD2 ATG16L2 SLC17A9 DNAH6 SRGN CTSV EHF RFTN1 SRP9 CRTAC1 UMODL1 VAMP3 CYP27A1 DEF6 APBA1 ATRNL1 PCYOX1L KCNA6 C5AR2 PI16 RXRA BLTP3B HTR6 SAMD5 PKP1 PIGC SH3GL3 FAM43A DDO NBEAL2 CHST8 EYA1 TMEM132D CDCP1 UGT8 RGS7 TSHZ2 PRDX6 GNB4 PCARE SULT1A2 NRCAM RWDD2A ARHGAP31 ARID3B DIPK1C LUZP1 CCDC88C ARHGAP4 FNBP1 SLC12A8 ENTREP2 CPEB2 PTH2R PDE10A FAM167A SPATA4 SEMA4F SH3GL2 GRAMD2A SCOC SDK1 VTI1A DRC1 BEST3 RAI2 MBP TLR5 ATF4 ATP1A2 LPCAT2 S100A11 DGKE C1QTNF6 FFAR4 CSF1 TNFRSF19 MAPRE2 SRSF10 NHSL3 HHAT PDGFC COL23A1 PTPN4 ZNF287 RASSF9 ADCY2 LIMS2 KDR CACNA1A AKAP11 AMOT TTC4 CHRM3 APC DPH6 TRAK2 ZFHX3 SYK FRMD5 NRG1 EFCAB14 COL4A1 SLC6A6 ZFP69B MPZL3 LRRC58 IL17RD CHSY1 HTRA1 LDB2 CFAP46 KLF12 ACOX2 DPP6 PCDH7 CACNA2D1 AGAP3 SMOC2 FBXO25 PDYN TTC39B FBN1 PTGS1 NABP1 RASGRP4 FSTL1 SCARA3 IQGAP2 GAS1 NT5C1A PIP4K2A DERA FOXO3 SPOCK3 INSYN2A CABCOCO1 RREB1 HSD17B10 PCDH15 DNAJC10 CFAP126 GAL3ST1 SERGEF LMO1 BORCS5 PKNOX1 UST ATP8A1 PLAUR VANGL2 GAS2 HEYL FBLN2 LINGO1 EFHC1 MOG TSPAN12 DPYSL5 SYDE1 RGS7BP CERS6 TPGS2 FOXN4 DZIP3 EDN1 ZNF79 SYTL2 LAS1L GALNT18 EXOC6B CORO1C SLC46A2 MMS22L CFAP221 FLT1 ARMC3 PTPRO ITGB3BP GNA12 USP13 NIPAL2 ATRAID CCN4 SEMA5B SEMA6A TSPAN11 CNDP2 LRRC1 TEK PUM3 TIMM13 MAP2 CNTNAP5 LDB3 FNDC9 CFAP65 MYO7A PTPN3 PTPN5 TSEN15 KBTBD12 CLSTN2 FGD3 HACD4 HIVEP2 SLC38A3 NFYA NUMBL POLR3A CNST HYKK SMYD2 PDE1B GREB1L C11orf87 DOCK6 RHCG KIF5B MET KIAA2012 SAMD4A CD83 PPM1L KIF26B PRICKLE3 CASS4 ROPN1B CHST3 ULBP3 UPF3A TMCC3 ST8SIA6 TGFBI RGR ITGA11 SPEG ST14 NSDHL WASF3 IRAG1 ERAP2 DOCK9 CLIC4 LCP2 LIPE MED27 CHD9 BRINP1 PJA1 SECISBP2L CAPN2 ANLN ATP8B1 NDUFB9 EDA2R GASK1A TEAD3 SLC66A2 KIRREL1 SAXO4 BCL11A CCDC167 MCUB EGFLAM PLCD1 LAMB3 NFE2 BATF2 JHY HIVEP3 WFDC1 SACS SLC2A6 ADGRG6 MTERF2 DPM2 DLG3 RIN3 TAGLN SLC6A11 EMP1 ABLIM2 PRMT2 LOXHD1 ECHDC3 FBXL7 OTX2 F2RL1 SACK1F SLC24A4 ZNF532 EMID1 NPY EXOG CHI3L1 CEP162 KANK4 CNTN6 DPP8 MERTK GNA14 NRSN1 VWCE KPNA2 SHISAL2A FAM151B GPR3 BSPRY KCNQ3 NFATC2 SOS2 MAFB NPM2 NETO2 ACTG1 ZDHHC2 CAMK2N1 VAMP4 STK33 PSMA2 SMAD6 MYOCD FYB2 LRRC55 CPLX2 RSPO3 MB21D2 ARAP2 DRP2 SLC25A51 HTR1E SPSB4 MVB12B CACNG3 SLC44A1 ACTG2 TMEM108 KL PTGIS DUS3L PAX3 TP53I11 PRKCA VDAC2 LRRFIP1 HS3ST5 CLXN CMTM4 ADARB2 DOK5 GALNT3 KIAA1549 ADSS1 SLC27A2 PSORS1C1 SPATA18 ATG4B AGPAT5 ITGA8 PPP1R17 TBC1D1 RBM4B B4GALT5 CBS TRAK1 PABPC1L TIGD1 DAPK2 HUS1 MED12L VSIR TNNT2 GJA4 CREB5 IGFBP7 OAS2 TMEM273 CCKBR SHROOM4 CTNND2 GAS7 SLC39A8 FHAD1 STRIP2 CRY2 LOXL4 LRRN2 TENT5B ALPL GPNMB SDC3 DTYMK ARHGAP32 EFNA5 ATP11A RAPH1 LCA5L ENSA IRF1 CNOT12 COLGALT1 FCGR2A AGAP1 ADGRD1 TGFB2 ERMN CX3CL1 CACUL1 FYCO1 TJP1 WDR44 NKAIN1 REEP1 AGTR1 PDZRN4 CDK1 SLC35D1 EXPH5 RIPOR3 FGF18 SLC35D4 ASB5 ZNF736 LRRC9 PLPP7 ZFYVE28 DDIAS NTN4 CLIP2 SRRM5 MSX1 PDLIM3 GOLGA7 LTBP1 PCSK7 CHN1 SAMD14 CYP2J2 MICAL1 INIP TRIM44 TMEM52 UBALD1 POFUT3 RPS4X ADAMTS5 EPHA6 ATG4C GATB SLC22A15 FAM135B AMPH IDH3G ENGASE ZNF385D PTK7 ARHGEF28 KCNK13 TCAF1 CXCR4 PNLDC1
Column: supp_gr.231357.117_Supplemental_Table_S11.xlsx-工作表1-Unnamed_2
Caption: Supplemental Material

Paper: PMC6071643
